Source: Rummagene, which extracts columns of genes from supplementary tables. Genes are given as human symbols even where the study used another organism, and not in the table's order.

Genes (7): JAM2, MYORG, NAA60, PDGFB, PDGFRB, SLC20A2, XPR1
Column: ijms-26-06024.nxml-Table_2-Causative_Genes

Paper: PMC12249825
